Source: Rummagene, which extracts columns of genes from supplementary tables. Genes are given as human symbols even where the study used another organism, and not in the table's order.

Genes (34): TAF9B, NNMT, TAGLN, TCN1, FBN1, BMI1, MYLK, ANXA1, GPNMB, NDN, IKZF2, CHN2, POSTN, TCEA3, MBNL1, PRR16, DPP4, KRT14, NCF2, NPTXR, CD44, FN1, PDP2, SLC6A14, PLPP4, SLCO4A1, PDZK1IP1, DLG1, ANKRD36B, FOXE1, SGPP2, COL1A1, NPNT, DNER
Column: main.nxml--Unnamed_1
Caption: Analysis of the NHUC-BMI1 gene list by protein function (**Table 3**)  BMI1-Target Genes (Identified by Meng et al., 2010) Whose Expression Was Consistently Altered in NHUC-BMI1 Compared with NHUCRUFY2SEC14L1SEC62SEPT7SKA2SOX6SRGAP2SRRM2STAM2SUGCTSULF2TACC2TC2NTCF12THOC2TMED10TNS1TPRG1TRIM33UFL1USP34UTRNVMP1VPS13BVTA1WBSCR27ZMYND8

Genes (29): ASXL1, DIP2A, CFI, IFT80, DST, GRB10, CAMTA1, FAM120A, FRMD4A, FBXO9, AP4E1, FBN1, ALOXE3, BIRC6, GOLGA8B, FGD6, BAZ2B, FKBP5, EHBP1, CDK6, FOXA1, ARHGEF10, KLHL28, CUX1, DYNC2H1, CLOCK, GPD2, SACK1F, MACROH2A1
Column: main.nxml--AIG1

Genes (29): MTDH, MIPOL1, NT5C2, RNF213, MKLN1, ROCK2, PIAS1, LMLN, KMT2E, PPM1D, PLPP4, NIN, RASAL1, MBOAT2, NBN, LRPPRC, PPP2R2C, PSMD14, PGGT1B, PMS1, MSI2, PSMG1, MAP4K4, RAB3GAP2, NBPF1, PAPOLA, RAB18, MRPS10, QPCT
Column: main.nxml--KLHL42

Genes (27): METTL27, SKA2, TPRG1, SRGAP2, VMP1, UTRN, TCF12, SULF2, VTA1, STAM2, RUFY2, VPS13B, USP34, TMED10, SUGCT, THOC2, SOX6, TC2N, SEPTIN7, ZMYND8, SEC14L1, SEC62, TRIM33, TACC2, SRRM2, UFL1, TNS1
Column: main.nxml--RPS6KA2

Genes (1341): RNF180, ANO4, SIX1, LRRC8C, TP63, PBX1, CALM3, HBS1L, USP47, DNAJB14, NET1, DONSON, SERBP1, LAMP2, NAP1L1, NPEPL1, SH3BGRL2, HFE, NDC80, CLDN11, TCF12, NEK1, RASAL1, LGALS8, DNAH6, ZRANB2, ZNF85, CHURC1, MYSM1, RNF144B, BACH2, ZNF678, GLT8D1, NIPBL, BARD1, SBF2, EPHX1, CXADR, KLHL24, WWP1, RIF1, MLLT11, RBM25, LPP, SLC1A4, MPP7, SCYL2, SSB, NEK7, CCNL2, TIMP2, BRD7, LNPEP, JRKL, AKAP9, ZNF117, TOP6BL, PELI1, RUFY3, BCAP29, PAG1, HYCC2, MDH1, ATG16L1, CLHC1, HSD17B3, DNAJC3, DCTN6, CCDC34, COQ8A, CFI, HAT1, VMP1, PMS1, FRMD4A, KLF4, MIA2, ZCRB1, KLHL28, ADAT2, GTPBP10, ACSL3, SFXN1, DRAM2, PADI3, ESF1, REPS2, HNRNPL, BUB1, ELMOD2, ZHX1, VPS13A, UBA6, KLHL8, GNL3, ZNF160, ZBTB1, NAMPT, SEMA6D, RGMB, RBM6, BLTP1, SLC1A6, STAM2, HSD17B2, UAP1L1, TPRG1L, CRKL, RBM8A, NEMF, CASP2, SLC22A3, KPNA5, SLCO2B1, CLK4, PPWD1, PUM3, BCL6, RO60, RPRD1A, SCLT1, CLINT1, ABHD2, TRIB3, AIG1, UFL1, SRSF11, PHF20L1, CDC14B, ZUP1, PHIP, ZDHHC11, RIDA, IREB2, PIK3CA, DNAJA4, PLA2G12A, ITGB4, CSF2, TCERG1, ZNF91, CASP8AP2, PRR16, ERP44, FOXA1, ZNF518B, BCHE, TTF1, ZNF592, MAPK8, DNM1L, ALDH1A3, DAPP1, HMGN5, PPTC7, TSC22D1, SPOPL, TREM1, GLUL, PCMTD1, SMAD5, MAP3K20, UPF2, ATAD2, BTG3, SLC6A15, NT5C2, TOMM20, CITED2, ROR1, ITPRID2, INTS6, RASA2, TIMP3, UBE2K, SACK1F, ZNF207, ZFYVE16, TIPRL, NUP58, MPHOSPH8, FKBP5, ANKRD28, KANK4, RAB18, GOPC, STEAP3, TMEM61, FOXA2, CEP128, EFHC1, RPS27L, PTEN, GSK3B, PRKD1, DSCC1, HDAC9, USP9X, BDNF, LYRM7, RRAD, GOLGA8A, DDX18, PRKACB, DESI2, SPATA18, TASOR2, ZNF430, ENPP5, PLRG1, SERPINI1, NFAT5, CHN2, SAMD9, PSMD14, DNER, MAP4K4, SFR1, MCM8, RBAK, TRIM59, RABGAP1L, ZNF514, ATR, MBOAT2, SLC20A1, ATG5, TC2N, DPP4, SEC14L1, CBX5, EPM2AIP1, CYP1A1, ROR2, FABP5, KLF12, PPA2, FBXL17, KRAS, TFRC, ELMO2, ZNF43, NRIP1, DIS3, INSIG2, YOD1, DHRS3, LPCAT2, ZRANB3, SIM1, TSLIG3A, HNRNPA3, KSR1, BMPR2, ESCO1, MRAS, ZBTB35, PABPC1L, FBXL16, GNB4, MACC1, NKTR, RAP1GDS1, CCDC186, LRPPRC, TMEM43, PPM1A, OPA1, LRRFIP2, GSPT1, PDE2A, PPP2R2A, OGA, RDH13, REEP5, SRGAP2, RC3H2, AKR1B1, CDH13, KRT6A, APBB2, CAV2, TIA1, RABGGTB, RETREG2, HNRNPR, API5, KANSL1, SVIP, CYCS, ATF7IP, CTSH, ARGLU1, ALOX5AP, FLRT2, PLIN2, ANKRD22, MACF1, SH3GLB1, SH2D5, IKZF2, CYFIP2, PAOX, KLK10, SNRPA1, IFT25, CPEB4, USP9Y, ARHGDIB, ZNF195, HOMER1, USP25, RASEF, GRSF1, QSER1, FRYL, TAGLN, THOC2, ZSCAN18, GOLGA4, ARHGAP5, BPTF, MFSD8, LAMP3, TOPBP1, SMURF2, ZNF567, RAB12, GOSR2, GTF2A2, GPATCH2, PGCKA1, ROCK2, MIPOL1, TMEM245, ATRX, PDLIM5, SCAI, LY6K, CUL5, MMP10, PRKCI, CCDC18, RPL37A, ADSS1, DENND1B, LARGE2, IPO7, TBC1D31, PLK4, LTN1, SERPINB5, AKAP10, PLEKHA5, NUP50, BLNK, RAB22A, CCDC14, CEBPZ, PRKAA2, NAA25, PRPF38B, KMT2C, ZBTB20, ZMYM2, DYRK2, PKP1, ANKRD36B, CFLAR, AIF1L, BRWD1, BCCIP, ARHGEF7, SLC39A10, RASSF6, EIF1AX, SMC2, LONP2, RHOBTB3, SUGCT, KIF14, PTPRK, INPP5D, PDCD5, SRSF6, PHF10, BIVM, GREB1, NUFIP2, UBE2D3, URI1, CHMP4B, PCM1, OGFRL1, SLC14A1, FAM217B, PGAP1, TJP2, ZNF667, SKIC3, FKTN, SMCHD1, KRT14, SECISBP2L, INTU, PLPP4, CBLL1, NME7, MRE11, CEP44, GNAL, CLDN1, SMIM8, EHF, MIS18BP1, PDE4DIP, ZNF655, TMEM41B, WLS, TATDN1, METTL27, SREK1IP1, APH1B, ZNF226, PPP6R3, ZBTB38, MAL, IFNGR1, PAXBP1, SGPP2, PTPRO, ARAP2, SLAIN2, MCTP2, TMEM200B, TLR2, CRYAB, MT4, MTF2, TSPYL5, CPVL, FGD4, CPPED1, CNNM2, IL31RA, ZNF658, TRAPPC10, PTBP3, ARHGAP18, C1S, WSCD1, PXK, SOCS4, LPGAT1, PSMB7, ASS1, RRP15, SMC4, CRYBG3, BTAF1, TASOR, KLHL42, TCEA3, ANKRD50, PSAT1, AZI2, ZNF25, NOG, BAZ1A, JDP2, PKN2, BCL10, MBD4, NFIB, SLC30A9, SFTA2, EMX2, NF1, SLFN5, LRRC40, SDCCAG8, ATM, SNRPD1, TFPI, NKAIN4, HPCAL1, CROT, RC3H1, MPHOSPH9, SRRM2, TAF5L, GLMN, ZBTB33, CNOT6L, AGFG1, SLC16A14, SOX6, C12orf60, TM9SF3, CTTNBP2NL, CDHR1, DLG1, SACS, TACC1, TRIM47, SYNJ2BP, RPS6KA2, PTER, POLH, GBP3, CBX3, ZNF33B, IL6ST, HMGB1, PIGK, SNRPN, TTC14, IFIT2, G3BP1, CRYZL1, TBC1D32, ZCCHC10, RNF213, KRT75, DYNC2LI1, SLC2A13, ZNF638, ZFAND6, NBEAL1, NHLRC2, MIB1, AKAP12, KIF15, MYEF2, IDI1, YIF1B, ZNF451, FOXE1, PTCD3, VTA1, TRPC1, PABPN1, CCDC82, SRSF8, MTX3, FAM199X, BIRC6, DAAM1, ANKRD36, HEATR3, PYROXD1, SPDL1, CEP290, SAMD12, SYNE3, PDS5B, LARP7, AFF4, TACC2, DNAJC24, HELZ, CENPF, LRIG3, TAF1D, PIBF1, C2orf69, MFAP3L, TSLIG3B, ABCA5, ZNF415, RAB3GAP2, LARP4, MYOF, PCNX1, PRKAA1, CNKSR3, SLC44A1, DDX6, POLK, NFATC1, TPP1, SERP2, SNX14, DMXL2, CWC27, DIXDC1, ZMYM4, FUS, NNMT, SQSTM1, ARL17B, CFAP251, RAPGEF2, CEP295, HNRNPU, CD200, STEAP2, RWDD4, NSUN6, EEA1, DTWD1, SLC25A46, TMEM237, P2RX4, HOOK3, TUT7, SPCS3, SLC43A3, COX20, CEACAM6, RLIM, TNS1, SYNCRIP, EIF2AK2, ZMAT3, C4orf33, QKI, HMGA2, ATXN7, SESTD1, DHRS9, TRIM33, MAP1B, HLTF, PSMC2, STAG2, ERGIC2, SGO2, GALNT1, CDK6, CENPE, ID1, TBC1D23, ADAMTS1, COMMD3, U2SURP, EXT1, MRPS10, MTDH, TYW5, ARL6, CDKN3, ZNF605, SLFN11, FAM3C, SEC63, LPAR5, PPP2R2C, SP2, ELOVL6, RPS24, RUFY2, ABI2, ANKRD12, MIER3, DCUN1D4, GOLGB1, HS6ST2, RICTOR, DHX36, VPS26C, B4GALT6, PTGS2, PGGT1B, NCF2, WASHC4, ALOXE3, RBBP8, USP34, CDKAL1, PTP4A2, HACD3, SLC6A14, CREBZF, LINS1, EIF4A1, TBC1D20, NDFIP2, XRN1, ANP32E, IRAK2, BDP1, KIF5B, IRF7, APOOL, C14orf132, PTPN13, ARFGEF3, CALD1, SLC16A7, OARD1, KIF11, RBM27, HCLS1, SRGAP1, COL8A2, ZDHHC17, MSI2, BEX2, ETS2, SMC5, SLC39A14, GOLGA8B, FAM120A, KIF20B, MBNL2, SRSF7, DIAPH2, KNL1, LOX, ABHD13, DYNC2H1, TMEM267, TUG1, TRMT10C, PBK, KRT13, NDN, SPIRE1, GPR160, NCAPG, ZNF12, PLAG1, MRTO4, STMN3, WSB1, SOAT1, ZNF273, INO80D, CTH, DEPDC1, TLE1, GDAP2, ATF3, SLC35A3, RBBP6, IL32, ZNF793, EIF4A2, UGGT2, BMI1, RECQL, CEP152, SELENOP, HELLS, VPS13C, PAPOLA, KATNAL1, CEP85L, SLC30A7, CPT1A, ZNF138, COL6A1, MMP28, NBN, BPNT2, IGFBP3, SLC12A2, POLR3G, MNAT1, PRPF40A, PSPH, UACA, TXNL1, SNCA, PEG10, SCAMP1, PIK3C2A, RIMKLB, RAD54B, PRPS2, PHLDB2, FBLN1, HNRNPA2B1, ROCK1, CHD1L, DIP2A, LIX1L, RNPC3, N4BP2L2, TBL1XR1, CYBRD1, KDM4C, EIF5B, DAB2, WDR35, MAB21L1, SATB1, MAPK6, ELL2, CCDC90B, NREP, NAV3, METTL3, LCN2, SPRY2, FBXO9, ATXN1, PTP4A1, GLCCI1, RSAD2, BLOC1S6, ALDH1L2, CTNS, PDCD6, ENY2, SAMD5, RLF, ANXA1, RANBP6, BRD10, NRDC, CCDC50, PABIR2, PAPOLG, ELAVL2, TRIB1, SYK, KATNBL1, TFG, FNBP4, XPO1, KANSL1L, KRR1, AREG, TRMT13, HMMR, BEX4, ARL5A, SMAD9, SELENOT, ZNF432, KMT2E, UBN2, TWF1, SULF2, CEP83, FBXO11, MAN2A1, MOCOS, ASXL2, CMBL, CYLD, WDHD1, COPS2, FCF1, CD24, HAUS6, SCAF11, SMC6, LNPK, HYCC1, IMPA2, TGFBR1, ANTXR2, MAP9, TCN1, PPP1R12A, PTBP2, VPS33A, PPM1D, EIF3A, SCN4B, PLAA, SMPDL3B, DICER1, OSBPL8, USP1, ZBTB16, ATG12, ARRDC3, TMED10, RABL3, CNIH3, QPRT, MAK16, ARHGAP29, ARHGEF10, GTF3C3, EHBP1, LMLN, ARID2, IFT80, BAZ2B, TGM2, RNF166, KHDC4, CEP55, ZNF493, CAPRIN2, HNRNPDL, FAR1, CCNE2, NOTCH3, FANCM, GATC, ZDHHC20, METTL18, USP14, FUBP1, CCSER2, HERPUD1, MBNL1, DYNLT3, DPH3, NAA15, MTHFD2L, CYP3A5, RDX, IL33, CX3CL1, TPRG1, IRS1, BCL2A1, PDP2, CAMK2N1, CPM, KDSR, OTUD6B, UBE2W, KTN1, SKA2, MYLK, KLK8, REPIN1, ZNF84, RB1CC1, SEC62, MMP9, DDHD2, LUC7L3, NUF2, ZNF300, CCNL1, TAOK1, BBX, HSPBAP1, MNS1, ASF1A, MT-ND2, PSCA, CNTN1, HINT1, WWC2, MARF1, EIF3C, RIT1, MECOM, TERF1, CLGN, SRSF3, BNIP2, ASNS, TPM4, MOB1B, ZWILCH, ADGRG6, USP53, RPS6KB1, SREK1, VRK1, CHD7, PNISR, ARID4B, MBD6, NPNT, EMC2, C18orf54, NPTXR, VDR, UHMK1, TMEM106B, MEST, SEMA3A, GNPDA2, ASPH, H2BC21, PHACTR2, RHOB, TXNIP, SPRR1B, MKLN1, ZNF711, UTRN, EIF1, CAMTA1, VPS13B, MCTS1, CHML, FARSB, S100P, CSE1L, FAM13B, FLCN, SLC25A16, RELCH, SCNN1A, SLC16A9, TMEM167A, NPHP3, GALNT10, TTC3, OXR1, ATG2B, USP45, EIF4G3, IFI44L, RBP7, AIMP1, TMF1, CIP2A, MOB4, TRA2A, TOP2B, ZNF614, SNX13, FN1, TENT5B, SSX2IP, ASPM, RGCC, DNTTIP2, ITGB3BP, NADK, ZBTB41, COL12A1, POLQ, NME5, FBXL3, TNRC6A, LRRC58, MPHOSPH6, ZMYND8, PRP4K, ARMC8, CCDC88A, OASL, PLA2G7, RBBP9, KCTD14, CREB1, ATP1B1, DIAPH3, FDFT1, CBFA2T2, QPCT, RBM22, THBS1, ACVR2A, SRI, ZNF302, ORC3, COL2A1, PAQR5, SCHIP1, ANKRD10, FYRD1, ZNF267, CPSF6, C1orf174, NIN, SFPQ, VAV3, LRP6, SRSF4, ZNF286A, METTL16, DENND2D, PDZK1IP1, KYNU, TMTC3, JMJD1C, VPS36, CENPU, SF1, TPR, DEMA1, CDKN1C, CNTRL, FGD6, USO1, ZNF700, GRB10, BMAL2, NANOS1, ODR4, TRHDE, SLC25A36, TMEM161B, ZNF777, DOCK5, HERC5, CLK1, USP48, ZNF83, WDFY2, SEC24D, PSD3, CHD9, ZDHHC21, RPL10, PSMG4, RBMS1, TOX2, CNDP2, SOCS3, ASXL1, EXOC5, CBR4, NAP1L5, DMD, ARHGEF28, DYRK3, IFNE, PDK1, GABRE, PPIG, TLL2, RPUSD4, HIPK2, METAP2, ZCCHC7, ADAMTS6, ZNF677, TMED5, BOD1L1, PPP1CB, SUZ12, PIKFYVE, AP4E1, IL11, MRPL44, MDN1, MCCC2, KIF3A, SMAD2, SERPINB3, AGPS, PNLIPRP3, CUX1, EIF5, PIGV, RESF1, EFNB2, ZNF443, RAMP1, TMOD2, MANEA, GCA, VAPA, CRABP2, RALGAPA2, YES1, PRRC2C, ITCH, COCH, CRTAP, HNRNPD, NDUFB8, NCOA1, CENPC, AJAP1, C1R, AKR7A2, SNX4, DLD, PPP2R5C, LEO1, EMB, ACSL1, SLC4A7, GNS, EPB41L4A, CNOT6, CTHRC1, RSRP1, ARHGEF26, APOE, TNFSF9, GDF15, SMCR8, RTN4, SRGAP2C, PPIA, STAT4, PDE4A, ZNF260, CLNS1A, ZNF404, CEP350, SLC25A37, UFM1, MACROH2A1, CSNK1A1, ZNF148, PALLD, SEC23B, CD44, KLF9, TEAD4, SLF1, SGMS1, PSME4, CCNA1, CLIC4, TRMT1L, AP5M1, PCF11, DNAJC2, USF3, C1orf226, DMXL1, SETX, TMEM33, DST, RNASE7, RBM41, TMX3, NOL8, ZNF652, CIMAP1B, GART, EML4, KIAA0232, DCAF17, ZNF268, TMEFF2, LRATD1, HSPA14, BCL2L11, NDRG2, IFT74, ARL14, FLI1, CDC42BPA, HSP90AA1, RCAN3, WDR91, PTHLH, F2R, IRS2, DCUN1D1, ZBTB44, AHCTF1, SHMT2, NPIPB7, MYCBP2, SUB1, RAP2A, TAF9B, ALCAM, CLOCK, POSTN, CHD2, TGOLN2, EIF5A2, FBN1, ADAM28, GAS1, SNAPC1, LEPR, ZNF862, CCAR1, PSMG1, ZC3H15, GK5, MIX23, PCBP2, POLR1F, GNAS, HMOX1, G2E3, DDX46, TULP4, VPS37A, DOCK9, COA1, GPATCH2L, PNN, MORF4L2, GPNMB, MED31, USP16, HDHD2, FBXO2, TCF4, FXR1, BCL11B, ZNF33A, ZNF292, SUPT20H, CALM1, NOP58, PHKB, SCAF4, CENPK, GPD2, MYO19, S100A10, NUPR1, ANXA10, MED13, LAT2, COL1A1, BAIAP2L2, RASAL2, PIAS1, SCEL, MAF, KLHL2, GEN1, GPBP1L1, FAM171B, CHD1, RBM39, REV1, MED18, ACER3, HNRNPLL, SGPL1, RPL37, PTAR1, GRAMD2B, GJA1, ALOX5, ZNF107, ZNF518A, USP15, ZNF675, GRHL1, SERPINA1, FOXN2, NSA2, ASAP3, RSRC1, USP8, PSIP1, MAST4, SPX, TAF15, CPAP
Column: mmc5.xlsx-Sup_data_1_Venn_shared_NA-Gene_Symbol; mmc5.xlsx-Sup_data_1_Venn_shared_NA-Gene_Symbol_1
Caption: for quantitative real-time PCR (QRTPCR) have been described [15]. Tumor information is listed in **Supplementary Data**  Supplementary Material 1

Paper: PMC4631094
